Paper: PMC6895654
Source: Rummagene, which extracts columns of genes from supplementary tables. Genes are given as human symbols even where the study used another organism, and not in the table's order.

Column: main.nxml--Gene
Caption: 12 (55%) variants were previously reported as disease causing, and 10 (46%) were novel (**Table 1**)  Molecular genetic findingsPKD1PKHD1WDR19NPHP3NPHP4SDCCAG8HNF1BNPHP1
Genes (8): PKHD1, NPHP1, HNF1B, PKD1, WDR19, NPHP3, NPHP4, SDCCAG8
